Paper: PMC4028247
Source: Rummagene, which extracts columns of genes from supplementary tables. Genes are given as human symbols even where the study used another organism, and not in the table's order.

Column: pone.0097745.pdf-14-Unnamed_4
Genes (21): EXOC5 EXOC3 EXOC6 COG3 EXOC7 VPS8 CUX1 VPS39 VPS11 COG1 COG2 VPS16 TGFBRAP1 EXOC8 EXOC1 COG5 EXOC4 COG4 EXOC2 VPS41 VPS18

Column: pone.0097745.s013.xlsx-tethering_factors-Unnamed_2
Caption: thaliana orthologue (At4g01400) and in the C-terminal region of tomato orthologue (Solyc07g056010; Fig. 3b; **Table S11**)  The orthologues of tethering factors components identified via OrthoMCL in all the species discussed.(XLSX)  Click here for additional data file
Genes (38): COG7 VPS53 EXOC4 EXOC1 VPS16 EXOC3 COG8 VPS41 VPS51 TRAPPC1 TRAPPC3 COG4 TRAPPC4 TRAPPC5 TRAPPC6A TGFBRAP1 VPS54 COG1 VPS11 EXOC8 VPS52 VPS39 EXOC6 COG6 EXOC5 COG3 TRAPPC9 CUX1 COG5 EXOC7 USO1 EXOC2 VPS18 VPS8 TRAPPC2 TRAPPC8 ZNF787 TRAPPC10

Column: pone.0097745.s011.xlsx-other_coats-Unnamed_2
Caption: We identified orthologues to the described factors in all analyzed plants (**Table S9**)  The orthologues of retromer and ESCRT components identified via OrthoMCL in all the species discussed.(XLSX)  Click here for additional data file
Genes (11): TSG101 SNF8 VPS35 VPS4A VPS26A VPS25 CHMP2A CHMP6 VPS29 VPS28 VPS36
